Paper: PMC7893739
Gene lists read by software from the paper's tables and supplementary files (Rummagene). Names were converted to human gene symbols, whatever the organism studied; row order is not kept.

Column: 12913_2021_Article_6167.nxml--S_N
Caption: The findings for the factor analysis (FA) are presented in Table **5**  Factor Analysis (FA): Household Perceptions towards iCHFF1S1S2S3S4S5S6S29F2S7S8S9s10S12S16S17S18F3S13S14S15S21S30F4S19S20
Genes (14): F2 F3 FAU PSMD1 RPS13 RPS15 RPS16 RPS17 RPS18 RPS19 RPS20 RPS21 RPS29 RPS5
